Paper: PMC9306012
Gene lists read by software from the paper's tables and supplementary files (Rummagene). Names were converted to human gene symbols, whatever the organism studied; row order is not kept.

Column: NIHMS1823255-supplement-2.xlsx-FNIP1-Gene_names
Caption: Tsc1 with the goal of identifying a global interactome by mass spectrometry (Figure 1A; **Table S1**)
Genes (54): ACE ANK3 ATP1A3 BCLAF1 CAMSAP3 CCAR1 CCDC13 CEBPZ CHERP CPSF1 CTR9 DCD DCTN1 DHDDS DHX29 DHX38 DHX9 EIF3A ENOX1 FLCN FNIP1 HDAC6 HNRNPU IARS1 IRS4 KAT6A LARP1 MATR3 MYBBP1A NCAPD2 NEFM NUCLEOLIN OTUD4 PCSK7 RAD50 RASAL2 RBM10 RBM6 ROCK1 SF3B1 SF3B2 SLC4A11 SLITRK5 SMARCC1 SMC1A SMC1B SPTBN2 SUPT16H TAF4 THRAP3 TSC1 U2SURP UBAP2L ZFR

Column: NIHMS1823255-supplement-2.xlsx-FNIP2-Gene_names
Caption: Tsc1 with the goal of identifying a global interactome by mass spectrometry (Figure 1A; **Table S1**)
Genes (1076): A2ML1 AAMDC AAR2 ABCE1 ABCF1 ACAP2 ACIN1 ACLY ACO2 ACTB ACTG1 ACTL6A ACTN4 ACTR1A ACTR1B ACTR2 ACTR3 ADAMTS1 ADAR ADRM1 AFG2A AGL AHNAK AIMP1 AIMP2 AKAP11 AKAP17A AKAP8 AKAP8L ALDH3A2 ALDH5A1 ALDOA ALDOC ALG13 ALKBH5 ALMS1 ALOX12B ALPI ALYREF ANKFY1 ANTKMT ANXA1 AQR ARCN1 ARFGEF2 ARG1 ARGLU1 ARHGAP21 ARHGDIA ARL6IP4 ARMC8 ARPP21 ASCC3 ASH1L ATP5F1A ATP5F1B ATXN2L AURKB AZGP1 BAG2 BAZ1A BCAS2 BCLAF1 BMS1 BOP1 BRCA2 BTRC C1QBP C1orf35 C8orf33 CACTIN CAD CADPS2 CAMSAP3 CANX CAP1 CAPRIN1 CAPZA1 CAPZB CASC3 CASP14 CAT CBR1 CBX3 CCAR1 CCAR2 CCDC12 CCDC42 CCDC88A CCDC88C CCNT1 CCT2 CCT3 CCT4 CCT5 CCT6A CCT7 CCT8 CD2BP2 CDC27 CDC37 CDC40 CDC5L CDK9 CDSN CDV3 CEP350 CEP43 CEP70 CFAP20 CFL1 CFL2 CHD1 CHD4 CHERP CHTOP CIRBP CKAP5 CKM CKMT2 CLASP2 CLK2 CLK4 CLNS1A CLTC CMAS CMBL CNOT1 CNOT2 CNOT3 CNOT7 CNOT9 COIL COPA COPB1 COPB2 COPE COPG2 COPRS CORO1C CORO2A CPSF1 CPSF2 CPSF3 CPSF4 CPSF6 CRNKL1 CRNN CSE1L CSTA CSTB CSTF3 CTSD CTTN CWC15 DARS1 DBN1 DCD DCTN2 DCTN4 DCTN5 DCTN6 DDB1 DDOST DDX1 DDX17 DDX18 DDX20 DDX21 DDX23 DDX39B DDX41 DDX42 DDX46 DDX5 DDX50 DDX52 DDX56 DDX6 DHX15 DHX30 DHX36 DHX38 DHX40 DHX57 DHX8 DHX9 DICER1 DKC1 DLAT DMD DNAH8 DNAJA1 DNAJA2 DNAJB11 DNAJC10 DNAJC21 DNAJC8 DOCK7 DRG2 DSC1 DSC3 DSG1 DSP DYNC1H1 DYNC1I2 DYNC1LI1 DYNC1LI2 DYNLL1 DYNLT1 E2F6 E2F7 EBNA1BP2 ECM1 EDC4 EEF1A2 EEF1B2 EEF1D EEF1G EEF2 EFTUD2 EIF2B2 EIF2B3 EIF2S1 EIF2S2 EIF3A EIF3B EIF3D EIF3E EIF3F EIF3G EIF3H EIF3I EIF3J EIF3K EIF3L EIF3M EIF4A3 EIF4B EIF4G1 EIF6 ELAVL1 ELMO2 ELOC ELP1 ENO1 EPB41L3 EPPK1 EPRS1 ERGIC3 ERH ERLIN2 ETFA EWSR1 EXOSC2 EXOSC4 EXOSC6 EXOSC7 EXOSC8 EXOSC9 FABP5 FAM120A FAM184B FAM193A FANCD2 FAR1 FARSA FASN FAU FBL FBXO3 FBXO46 FBXW11 FIP1L1 FKBP5 FKBP8 FLCN FLII FLNA FLNB FMR1 FNIP1 FNIP2 FRG1 FRYL FTSJ3 FUS FXR1 FXR2 G3BP1 G3BP2 GADD45GIP1 GAPDH GATAD2A GATAD2B GCN1 GDI2 GDPD3 GEMIN2 GEMIN4 GEMIN5 GEMIN6 GEMIN7 GEMIN8 GET4 GGCT GID8 GNAS GNL3 GOLGA3 GOLGB1 GOLIM4 GPATCH11 GPATCH4 GRID2 GRN GRWD1 GSDMA GSN GTF2I GTPBP4 GYG1 H1-10 H1-2 H1-4 H4C1 HACD3 HAL HAX1 HCFC1 HDAC2 HDAC6 HDLBP HDX HEATR1 HEATR5B HES5 HIGD1A HMGN2 HNRNPA0 HNRNPA1 HNRNPA2B1 HNRNPA3 HNRNPAB HNRNPC HNRNPD HNRNPDL HNRNPF HNRNPH1 HNRNPH2 HNRNPH3 HNRNPK HNRNPL HNRNPM HNRNPR HNRNPU HNRNPUL1 HOMER1 HOMER2 HP1BP3 HPS6 HSD17B4 HSP90AA1 HSP90AB1 HSPA4 HSPA4L HSPA5 HSPA8 HSPA9 HSPB1 HSPD1 HSPH1 HTATSF1 IARS1 IGF2BP1 IGF2BP2 IGF2BP3 IK ILF2 ILF3 IPO8 IPO9 IQGAP1 IRAG2 IRS4 ISY1 IVNS1ABP JUP KARS1 KATNA1 KHSRP KIF11 KIF5B KLHL42 KLK7 KPLCE KPNA1 KPNA2 KPNB1 KPRP KRI1 KRTAP11-1 L3MBTL2 LAMTOR2 LARP1 LARP4 LARP4B LARP7 LARS1 LAS1L LBR LCE3D LCN1 LDHA LDHB LGALS7 LIMA1 LIN28B LITAF LMNB1 LMO7 LRPAP1 LSM11 LSM2 LSM3 LSM4 LSM5 LSM8 LTBP1 LTF LTV1 LUC7L3 LYAR LYZ MACF1 MACROH2A1 MAEA MAGED1 MAGED2 MAGOHB MAP1B MAP7 MAP7D1 MAPK6 MAPKAPK5 MAT2A MATR3 MCM3 MDH1 MDH2 MDK MDN1 MED14 MFAP1 MGA MIF MKLN1 MKRN1 MOB2 MON2 MOV10 MRE11 MRM3 MRPL1 MRPL10 MRPL11 MRPL12 MRPL13 MRPL14 MRPL15 MRPL16 MRPL17 MRPL18 MRPL19 MRPL2 MRPL20 MRPL21 MRPL22 MRPL23 MRPL24 MRPL27 MRPL28 MRPL3 MRPL30 MRPL33 MRPL35 MRPL37 MRPL38 MRPL39 MRPL4 MRPL40 MRPL41 MRPL43 MRPL44 MRPL45 MRPL46 MRPL47 MRPL48 MRPL49 MRPL52 MRPL53 MRPL54 MRPL55 MRPL58 MRPL9 MRPS18A MRPS18B MRPS22 MRPS27 MRPS30 MRPS35 MRPS9 MRTO4 MSH6 MSI2 MT-CO2 MTA2 MTDH MTMR14 MTPN MTREX MYBBP1A MYCBP MYCBP2 MYEF2 MYH10 MYH6 MYH7 MYH9 MYL2 MYL3 MYL6 MYO5B NAP1L1 NAP1L4 NAT10 NCAPD2 NCAPG NCBP1 NCBP2 NCCRP1 NCEH1 NCOA5 NDFIP1 NDUFA9 NIFK NKRF NNT NONO NOP14 NOP2 NOP56 NOP58 NPM1 NSUN2 NT5C2 NUCLEOLIN NUDC NUDT21 NUFIP2 NUP107 NXF1 OBI1 OGT OTUD4 OXA1L P2RX6 P4HB PA2G4 PABPC1 PABPC4 PABPN1 PARK7 PARP1 PAXBP1 PCBP1 PCGF6 PCMT1 PCNA PCNP PDAP1 PDCD11 PDCD4 PDCD6 PDE4DIP PDHA1 PDHB PDIA4 PELP1 PERP PES1 PFKFB3 PGAM5 PHB1 PHB2 PHF3 PHF5A PHKA1 PHKA2 PHKB PHKG2 PHRF1 PI4KA PIM2 PIP PIP5K1C PITPNA PKM PKP1 PLEC PLG PLOD1 PLPBP PLRG1 PLXNA4 PNN POF1B POLR1A POLR1C POLR2A POLR2B POLR2C POLR2E POLR2G POLR2H POLR2I POLRMT PPA1 PPAT PPHLN1 PPIA PPIG PPIH PPIL3 PPIL4 PPM1A PPM1B PPP1CA PPP1R9B PPP2R1A PPP2R2A PPP6C PRDX1 PRDX2 PRDX6 PRELID3A PRKAA1 PRKAB2 PRKAG1 PRKAR1A PRKAR2A PRKDC PRMT1 PRMT5 PROSER1 PRP4K PRPF19 PRPF3 PRPF31 PRPF4 PRPF40A PRPF6 PRPF8 PRPS1 PRPS2 PRPSAP1 PRPSAP2 PRRC2A PRRC2B PRRC2C PRSS3 PSMA1 PSMA2 PSMA3 PSMA4 PSMA5 PSMA6 PSMB1 PSMB2 PSMB3 PSMB4 PSMB5 PSMB6 PSMB7 PSMC1 PSMC2 PSMC3 PSMC4 PSMC5 PSMC6 PSMD1 PSMD11 PSMD12 PSMD13 PSMD14 PSMD2 PSMD3 PSMD4 PSMD6 PSMD7 PSMD8 PSPC1 PTBP1 PTMA PTS PUF60 PURA PURB PYM1 QPCT RABL3 RACK1 RAD21 RAD50 RADX RALY RAN RANBP10 RANBP2 RANBP9 RANGAP1 RARS1 RAVER1 RB1CC1 RBBP4 RBBP6 RBBP7 RBM10 RBM15 RBM17 RBM22 RBM25 RBM3 RBM39 RBM4 RBM42 RBM5 RBM6 RBM8A RBMX2 RBX1 RCL1 RCN2 RECQL5 RER1 RFC3 RFC4 RIF1 RIOK1 RNPS1 ROCK1 RPA1 RPA2 RPL10 RPL10A RPL11 RPL12 RPL13 RPL14 RPL15 RPL18 RPL18A RPL19 RPL21 RPL22 RPL23 RPL23A RPL24 RPL27 RPL27A RPL28 RPL29 RPL3 RPL30 RPL31 RPL32 RPL34 RPL35 RPL35A RPL36 RPL36AL RPL37 RPL37A RPL4 RPL5 RPL6 RPL7 RPL7A RPL8 RPL9 RPLP1 RPLP2 RPN1 RPN2 RPS11 RPS12 RPS13 RPS14 RPS15 RPS15A RPS16 RPS17 RPS18 RPS19 RPS2 RPS20 RPS21 RPS23 RPS24 RPS25 RPS27 RPS28 RPS29 RPS3 RPS3A RPS4X RPS5 RPS6 RPS7 RPS8 RPS9 RPSA RRBP1 RRM1 RRP12 RRP15 RRP1B RSL1D1 RSRC1 RTCB RUVBL1 RUVBL2 S100A14 S100A8 S100A9 SAP18 SARNP SART1 SATB2 SBSN SCAF1 SCYL2 SDF2L1 SEC13 SEC16A SEH1L SERBP1 SERPINB12 SF3A1 SF3A2 SF3A3 SF3B1 SF3B2 SF3B3 SF3B4 SF3B5 SF3B6 SFN SFPQ SFSWAP SKA1 SKIC3 SKIC8 SKP1 SLAIN2 SLC25A11 SLC25A3 SLC25A5 SLC4A1AP SLFN11 SLIT2 SLTM SLU7 SMARCA4 SMARCA5 SMARCC1 SMARCC2 SMARCE1 SMC3 SMC4 SMNDC1 SMU1 SMYD1 SNAP29 SND1 SNRNP200 SNRNP40 SNRNP70 SNRPA SNRPA1 SNRPB2 SNRPC SNRPD1 SNRPD2 SNRPD3 SNRPE SNRPF SNW1 SOD1 SON SORT1 SPAG5 SPAG9 SPIN1 SPIN3 SPIN4 SPINDOC SPRR2G SPTAN1 SPTB SPTBN1 SPTBN2 SQSTM1 SREK1 SRP14 SRP72 SRP9 SRPK1 SRPK2 SRRM1 SRRM2 SRRT SRSF1 SRSF11 SRSF2 SRSF3 SRSF4 SRSF5 SRSF6 SRSF7 SRSF8 SRSF9 SSB SSBP1 SSR4 SSRP1 STAU1 STAU2 STIP1 STK35 STK38 STK38L STOML2 STRAP STUB1 SUGT1 SUN2 SUPT16H SUPT6H SVIL SYF2 SYMPK SYNCRIP SYNRG TAB1 TAB2 TAB3 TACC3 TAF15 TAF4 TAF6L TARDBP TBL3 TCOF1 TCP1 TET2 TFDP1 TFIP11 TGM1 TGM3 THOC1 THOC2 THOC3 THRAP3 TIMM50 TJP2 TKT TMOD1 TMOD3 TMPO TNRC6B TOE1 TOP1 TP53 TPI1 TPP2 TPR TRA2A TRA2B TRIM21 TRIM28 TRIM32 TRIP6 TRMT1L TRPM5 TSLIG3A TSPOAP1 TSR1 TUBA1B TUBA1C TUBA4A TUBB TUBB2A TUBB2B TUBB4A TUBB4B TUBB6 TUBB8 TUT7 TXN U2AF2 U2SURP UBA1 UBAP2L UBE2G2 UBR4 UBR5 UPF1 USP15 USP39 USP7 USP9X VARS1 VCP VDAC1 VDAC2 VIM VIRMA VPS18 VPS33A WARS1 WARS2 WDR12 WDR17 WDR26 WDR33 WDR5 WDR6 WDR77 WDR82 WDTC1 WIZ WTAP XAB2 XPO1 XRCC5 XRCC6 XRN2 YBX1 YBX3 YLPM1 YME1L1 YPEL5 YTHDC1 YTHDC2 YTHDF2 YWHAB YWHAE YWHAG YWHAH YWHAQ YWHAZ ZBTB24 ZC3H11A ZC3H13 ZC3H14 ZC3H18 ZC3HAV1 ZCCHC3 ZDBF2 ZFR ZNF200 ZNF326 ZNF346 ZRANB2 ZYX

Column: NIHMS1823255-supplement-2.xlsx-Tsc1-Gene_names
Caption: Tsc1 with the goal of identifying a global interactome by mass spectrometry (Figure 1A; **Table S1**)
Genes (31): AP3B1 BCLAF1 BFSP1 CAMSAP3 CCAR1 CLTC CTR9 DCAF1 EIF3A FNIP1 HDAC6 HNRNPU IRS4 LGALS4 MATR3 NCAPD2 NEFM NUCLEOLIN OTUD4 PPFIA1 RBM10 RBM6 ROCK1 SEMG1 SENP1 SF3B1 SF3B2 SUPT5H THRAP3 TSC1 U2SURP
